Paper: PMC3783942
Gene lists read by software from the paper's tables and supplementary files (Rummagene). Names were converted to human gene symbols, whatever the organism studied; row order is not kept.

Column: v1.xml-Table_1-Candidate_gene
Genes (23): LPP, IKZF4, RERE, CD80, OCA2, NLRP1, IFIH1, SH2B3, TOB2, PTPN22, CCR6, GZMB, IL2RA, MC1R, FOXP1, CASP7, CLNK, CD44, HLA-A, TYR, UBASH3A, BACH2, C1QTNF6
